Source: Rummagene, which extracts columns of genes from supplementary tables. Genes are given as human symbols even where the study used another organism, and not in the table's order.

Genes (1157): SP2 PHF21A KBTBD6 CNNM3 AIF1L CTH ST6GALNAC3 CCNT1 PPP1R3B SIK1 TRAF3 SSBP3 NPIPB9 ZNF654 PRAG1 MFAP3L SMG1 NPIPB4 DNAAF9 PALMD TSC22D1 SLC16A9 AKIRIN2 ELF2 TMEM33 LDLRAP1 IMPDH2 SEMA5B DGKZ TKT POM121C USF3 REEP2 RBMS1 SPATA13 MAP3K14 KCNJ11 GOLPH3 SFMBT2 HSF4 ZNF527 PDE7A PGRMC2 SH2B3 ETS2 DYRK2 RRBP1 NBPF11 ABCC2 ZNF766 SOS1 EEIG1 PIGW DCLK3 NPIPB12 PPP1R3E C1QTNF9 PODXL PLA2G15 MLPH RARA WDR75 NUP210 RPP25 MYO5A SH3RF1 PRKAG2 GPER1 GLIS2 IFRD2 PPP2R5E TPPP GABARAPL1 RNF167 AMOTL2 ZNF462 AP1AR LPIN1 C19orf12 AGO2 LRRC58 PPOX ZCCHC8 NPIPB2 EBPL ICOSLG TSPAN15 BICC1 PIDD1 SPATS2 WNT9A CRACR2B UBAP2L UNK PDE2A ST6GAL1 EGR3 TLR4 TADA1 CBX5 PRKD2 SNAI3 CLCN7 NAP1L5 PHLPP2 ZNF862 SLC6A9 RHEB FJX1 HSD11B2 SLC39A14 CDK4 PLCL2 CLMN NOTCH2 PLEKHB2 NOTCH2NLA NFATC2 ABCG1 PITPNC1 NPAS2 SDCCAG8 SLC29A1 DDX55 BICRA TRIM35 TSC22D2 DIDO1 HOGA1 SLC66A2 NPIPB15 ZNF44 TDRD10 LSM14A BSG MID1IP1 HEY2 AKAP13 KLF8 ZFP2 BCL7A FRS3 SNX21 KSR1 VWA7 MAP3K9 GTPBP1 CLTC RGS14 NECTIN3 UCN PELO PRR3 AADAT ARHGAP28 PIP4P1 IDI1 FSTL3 THRA FAM13C NSMCE3 SLC25A30 EFR3B MAN1A1 PHC2 BRAF CLCN4 LYSET CLSTN1 ARFGEF2 PAXBP1 HSPA1A ZSWIM5 MLIP PFKM ECE1 TRPM7 CIT STX12 FNDC3B CD164 FAM8A1 UBR7 HMOX1 KIAA1217 GNL3L APBB3 PER1 ZFHX4 SLC25A27 STAB1 NBPF10 WARS1 MECOM MRFAP1L1 SNN ENC1 SMARCAL1 TM2D2 DCBLD1 ADAM19 RHBDF1 SLC6A1 TMEM63A WSCD1 DCDC2 NOTCH2NLC NADK ZNF507 CCDC93 NRROS DDIT4 AMDHD2 RND3 FN3K GPR137C PDE10A ASB5 ACVR2B CORO1C SMIM29 RAB29 ZNF717 MT1X INHBE PAK1IP1 MAPKBP1 KLHL29 C8G KLF3 UNC5B SDCBP XPO1 CHKA CSF1 ZIC4 ERCC4 SEMA3G SLC1A1 SLC66A1 TSPAN5 TBC1D15 PMAIP1 SLC25A5 FNBP4 ESRRB CAVIN4 PERM1 BAIAP3 COL4A1 SPSB2 C2CD5 ATP2C1 TCEANC MYO9A MAFF KIAA1191 CBFA2T3 SEPHS2 MYO18B CLIC4 STK36 METTL21C LSS NPHP4 HMGB2 NFIB RAB11FIP3 ENOX2 RNF185 SPTAN1 NAGLU TMEM108 FERRY3 CIPC SYNJ2 FBXO34 CD14 FAXDC2 ATP6V1C1 MOCS1 ARHGEF3 OSGIN1 FAM117B DVL2 BCR FZD8 ZNF84 WDR37 APMAP FNIP2 LONRF3 USPL1 PSD3 SMURF1 MTPAP PATL1 IGSF11 PRODH ARF6 TIGD5 SRGAP3 URGCP MPZL2 ZNF551 ST3GAL1 POR RBM14 INMT ARF4 SPX PPM1F SLC22A4 MAF POLR2A VWA1 NPIPB6 SLC61A1 FNIP1 DIXDC1 TMEM50B LCAT FAM193B RHBDD1 PAAF1 SETDB2 GNA13 TMCC2 SLCO3A1 ABHD4 CAMSAP2 UBA2 NFATC3 MEGF6 FAM124B SLC38A7 GLCCI1 CD34 RHOJ ZNF623 SPRY4 CAVIN2 ZNF320 ELMOD3 MXD4 AMD1 SLC38A2 HSPA1B MRTFB ST3GAL5 MYO5C LATS2 EPAS1 PTPRR DOK7 LCOR NBPF9 ZCCHC9 ZFAND5 IL6R EIF4A3 FCGR2C PDXK SELENOT FIGN CRHR2 FRK FABP5 MGA ESYT1 TANC1 ITGA9 NKRF NR4A1 PRKCE IFRD1 GATD1 VDR CD58 PDGFA NHERF1 GFOD1 AQP3 ZCCHC17 PLXNA2 SPSB4 AGAP2 CBFA2T2 TMEM233 ZIC1 HIRIP3 VAMP1 RLIM PIM3 UBR5 FHL2 FLRT3 CHST3 PACS1 DEK LTBR PLEKHG2 ARMH4 ZNF540 P2RY6 SLC16A6 TP63 ARL10 SVEP1 VPS18 RHOBTB1 ZNFX1 ZNF618 DAAM2 MAD2L1BP SLC38A4 STX3 HDAC9 CDYL2 PITX3 TRIM63 RNMT CRK FRRS1 KANSL3 TMEM192 AAK1 ADGRA3 KCNAB2 WFIKKN2 SDC4 ANKRD23 TPCN1 KCNIP2 AGPAT2 SEC61A1 GPR176 AXIN2 NBPF12 SPOP SLC3A2 PIGA RIPOR2 MSN FBXO10 SERPINB8 SIMC1 GOLGA6L9 NEDD9 ST8SIA4 RAB7B ZNF394 NOP16 ABTB2 ERFE NBPF26 NKX3-1 BAIAP2L2 SOCS2 CHST15 TRIM27 PAFAH2 PITX2 MNT ARVCF VCPIP1 PLIN2 NBPF14 CX3CR1 MGME1 ZNF408 CTDSP2 AFF4 PECAM1 SIPA1L3 DENND2C GSDME GADD45G TAMALIN DHRS3 RNF103 PTTG1IP CEP76 ZNF317 CPT1B ESCO1 ITSN1 KLHL30 LRRC66 BCL10 CUL9 NR4A3 PELI3 MBD6 SLC71A2 SH3TC2 ABLIM3 SH2D3C ZNF429 CDS2 FAM20A ZBTB43 GPR157 USP51 MAP2 RAB7A GPAT3 RASD2 TPP1 ACTN4 GINS3 MINDY1 USP36 TNFRSF1B FGD6 SUSD4 ATN1 SLC16A10 MCL1 SLC9B2 NPHP1 TRIB2 SCML1 GAB3 KY YES1 LYSMD3 TTC23 SMCR8 SNX16 EYA1 NSMCE4A MAP3K6 LPAR6 CRISPLD2 CIC ATP1B2 CECR2 BTG2 GTF2IRD2 LRIG3 PBX2 GPX3 VCL ABRA NBPF8 ZNF764 KDM4A C1orf216 MFHAS1 PPP1R16B SLC45A4 ARMC5 ZFP14 CCDC68 SOBP RLF MEDAG SMAD3 PLXNC1 SELENOI FGD5 ARIH2 DAPK2 GSAP FIGNL1 GTF2IRD1 MBP JOSD1 EBF2 PACSIN2 BCAR3 ANKRD29 SLC16A3 MT1G LIMD1 FEM1B SOCS7 SLC30A4 RBM12 PPFIBP2 RAB1A KLF11 YTHDF3 NPIPB13 MAPK1IP1L AFAP1 ZNF256 TRIM45 CRIM1 VEGFA MROH5 CYP2U1 MRTFA MAPK9 NFKBIA ZNF436 AVIL ZFHX3 RRS1 PKDCC TMUB2 IRS1 TOLLIP RELT TMEM41A TECPR2 CASTOR2 PDE4D NRAS PPRC1 NDRG3 H6PD ACSL1 CDR2L TUBB2A NANP USP2 CACNA1S STK35 ZNF697 PDE4A SOX4 ATP8B4 UNC13D SLC35F6 GRK5 PPM1G CEP170 ZNF76 SUZ12 RCL1 MIEF2 MEIS1 TRIM25 ESR1 MGLL SLC25A29 KAT6B GTF2IRD2B EFHD2 NEIL2 SIK2 DBNL MPV17L SAMD13 ENAM SH3GL1 TPM4 IKZF2 HNRNPU NOCT ATCAY HEY1 PTBP2 PPARGC1B FANCE SETD6 ING1 SLCO2B1 MAP3K8 KDSR FANCG SEPTIN1 SLC12A2 SENP7 GOLGA2 WFS1 TP53INP2 GGNBP2 ABCA1 PKN3 CERK GEM MKNK2 ARFGAP2 B3GALNT2 YWHAZ C6orf141 DBP TSPAN14 GMPPB CCRL2 ZC3H6 KLHL9 RASSF5 SLC15A4 KLHL31 CSF3 ITSN2 CHMP1B AGO1 NCR3LG1 LARP1 CCDC80 GTF2H1 RGMA AMOTL1 RHNO1 FBXO48 INTS5 PPP2CA RTN4RL1 VGLL2 CBX7 SLC6A8 TUBB6 ANGPT2 ZNF319 ASAH1 ZNF74 COQ10B RIMKLB GLMP YTHDF2 ADGRL4 R3HDM1 MICAL2 KANSL1 PPP6R3 PLGLB2 ZNF121 CRY1 PPP1R27 CSK RNF34 SLC11A2 IST1 ZMYM3 ST8SIA5 TARBP1 TMTC1 SNCB HES1 ARL4C POLR1F GPRC5B TESK2 MIEF1 EYA4 RERE RAB35 STC2 KIF25 SH3GLB1 MSTN FLNB NPTX1 CPEB4 HIC1 DUSP2 RELL1 GRAMD4 SNED1 DDT CES3 SLC25A33 ACIN1 RTTN NAT9 RBM20 GNPDA1 NR1D1 VOPP1 SLBP SAT1 MROH8 CLDN12 NIBAN2 BMP5 PKD1L1 VGLL4 ANO2 PHF20 CCDC112 DIPK1A CYTH1 BAHCC1 KLHL21 DUSP4 JUN VASN PANK1 RIOK2 FILIP1 SLC13A3 TESK1 RHOBTB2 IER5 BCAS2 LRFN4 PIK3IP1 BHLHE40 COA7 BACH1 TTYH3 NPIPB11 ODC1 KCNC1 RORC FLCN ASAP1 SLC26A9 BCL2L1 SLC20A1 PIK3CB APBB2 ADAM15 SIRAL2 FNBP1L CCDC9B DLGAP4 CIART WDFY1 SLC35B4 CDC14B DNHD1 DDI2 MCF2L2 WDR81 ABHD6 ZFP1 MTMR3 VSIG10 JMY ZNF727 ZC3H12A LGALSL ZNF552 NOAZFP HOXC8 TMEM131L STRIP2 QSOX1 LRRC3B RAB3D CRYZL2P-SEC16B JUNB BMF PHAF1 SCAF4 MPP3 HDGFL3 KCNQ4 NBPF15 PPARD DNAJA1 CAPN15 ADARB1 SOAT1 PGM2 TFCP2L1 UBE2O STARD9 EGR1 TRMT5 HK2 NMRK2 PTPRQ ESYT2 ZNF225 CLCN6 ENTREP1 EPN1 CA4 ZBTB40 TMC6 MN1 C1orf198 QSOX2 TXLNA IL17RD LINGO4 SMIM14 MAPK6 CHD2 GNAL TANGO2 FAM181A NRP1 FAM131B TNFRSF1A PRR12 ARK2C ARHGAP26 EN1 UAP1L1 DAAM1 TNFRSF8 MUC20 IP6K3 ZNF207 CCDC28B ABCA5 PARM1 ZNF608 FHOD3 NR3C1 COPS7B PIM1 LMF1 PLPP3 USP31 PFKFB2 SERPINB9 KLF7 MKRN2 KCNE4 KIFC3 UBE2QL1 ANGPTL2 BMP6 DNAJC3 IFT27 NPIPB3 MYH9 ZBTB48 IL33 RNF114 CDKN1A ZNF250 NUFIP2 MYO7B LARP4 SLC22A23 PPP1R3C PAX3 CYB5R2 KCNJ2 APBA1 WTAP BRD3 TRAM2 PEF1 FAM131A PTPN14 FCN3 STOM CYTH4 ZDBF2 MYOM2 HMCN1 TOR3A NBPF20 C4orf33 CYP2J2 STEAP4 DCAF8 RANBP10 IGSF9B MEOX1 ESRRG TMEM140 TXNDC11 BCL6 PHF8 FAM43A SLC26A11 CC2D1B SPTSSA GPSM1 HMGXB3 ENG RHOC NFX1 ALPK3 RNF122 LRRC52 RRAGC COTL1 ANKRD9 ANKFY1 PPTC7 ATOH8 ZSWIM6 CYB5R4 CMAS HECTD2 ZNF274 BCAR1 ASB2 PMP22 TMEM184B MEX3C FOXO1 NFIL3 ZHX2 SLC37A1 ZNF251 IQCC IRX3 PCNT RNF44 ATF7 ZNF844 SLC22A5 MBD1 NRIP1 HNRNPH2 PIK3C2A SGPL1 WASHC2A PALD1 SLC25A34 TBX3 GAB1 TNFSF10 STOX2 OLFML2A KIAA1755 ZNF652 ATP1B3 NINL FAM110B TMEM88 IRX5 PRKACB SREBF1 HS1BP3 SBK1 KLHL33 ZNF304 RTL10 PICALM MKRN1 CIITA HPDL SNX8 CD300LG NEU1 NPIPB8 TMT1B TEK NAGPA ARHGAP12 UCP3 NCOR2 NPAT XYLT1 RBM39 CASP8AP2 HECW2 ANGPTL4 PRICKLE2 NIM1K SGK1 RAD9A ZBTB16 ANXA3 RER1 RUNX1 TINAGL1 ZNF12 RAB3IP TC2N MARS2 ZMYND8 DCPS RHBDF2 UTP3 DYRK1A NEDD4 GATAD2A SLC30A2 DUSP10 RCOR3 PHYKPL TNS1 HSD3B7 ARHGAP29 SH3BP4 CYREN RGS12 TMC7 OXNAD1 LAMP1 SLC38A1 PTGIR SLC35E2B DDIT3 BTN3A1 ZNF395 NAB2 APEX1 GCNT4 REV3L STON2 PDK4 SLC35D1 EOGT BCAT2 PPARGC1A SUFU ITPR3 NR1D2 PLPBP STIMATE ENPP1 MYOF SOX6 ROS1 SMPDL3A MYCBP2 TIMP3 ACKR3 FOXN2 MAP3K2 NCOA7 HNRNPA3 MOCOS TOGARAM2 TSHZ1 PKP1 CERT1 HEXA ERLIN2 ABHD2 RETREG1 NSUN4 ETS1 TAB1 SLC19A2 HHATL ANKRD1 ZNF275 PTPRG CARM1 KIZ SLC25A13 BEST3 DUSP7 FKBP5 PINX1 NPTX2 COMMD5 EPS15L1 PXDC1 RUNDC1 CDK11B NUPR1 BOLL KDR DPH1 TBC1D8 NPIPB5 ALG2 PRELID3B GADD45A NPC1 WBP2 FAM20C TXNRD2 TTLL4 TEAD3 WLS ACOT8 SRSF11
Column: 41598_2021_3393_MOESM2_ESM.xlsx-DE_genes-Unnamed_11
Caption: ‘single-bout’ study9, 234 (93%) were identified in the current work and 97 of these (4**1**)  Supplementary Information 2

Genes (845): ZNF527 ESRRG CYREN SLC45A3 CAPN15 TBCD CHPF2 CLDN12 KEAP1 ZSWIM5 SYK ZC3H12A ART1 RTTN GTF2IRD2B TMEM50B BHLHE41 TBC1D8 MLPH FJX1 CARNS1 PPL NOP53 FLCN AR ENG SLC12A2 OSBPL11 ANO2 GATD1 RBM38 LEO1 C8G KCNIP2 MIEF2 TMEM47 RNF114 NEO1 LRRC3B POLR1D PDE8A CLN8 VASN CSF3 CCDC80 ORAI2 TRIM35 HYPK PCSK5 ITPRIP CHSY3 PPP1R3C ZNF684 CIART DIXDC1 ENAM BICRA SEC24A KY KLHL33 MLEC CEP68 PADI2 ZFHX4 CHST2 SYNJ2 CHRNA10 ADAM15 CDH24 CFAP68 RASSF5 CEBPB MAPRE1 NMRK2 PPP3CB ANKMY2 CCDC110 MKRN2 GTF2IRD2 CKMT2 NEDD4 G0S2 DUSP26 TACC3 DDRGK1 STC2 NPIPB4 NSUN4 RGMB PER3 TNK2 EBF2 CD14 SLC43A1 CTDSP2 MPP3 GADD45A ST13 PA2G4 MXRA5 LRIG3 TMEM33 LONRF3 RRBP1 SMG1 LGALSL MLLT1 ABCA5 HDAC4 PTPRS GAB3 NUAK2 AGO2 SH2B2 ZNF540 FAM13C TNFRSF1B SPMIP1 PRODH WDR81 TARBP1 CPT1B AKIRIN1 PLCL2 SLC22A5 SSBP3 ABRA APMAP SESN3 DDX23 SDCCAG8 GP1BA SLC36A1 GFOD1 INTS7 LCMT2 SIKE1 RBM14 SLC31A1 PALMD DIDO1 CECR2 GAB1 DHRS3 RPL15 INMT TMEM101 ADGRA3 TPM4 THRA CAMK2G MAP2K7 TRIP10 SOBP MIB2 GRIN2C RPLP1 AXIN2 DHDDS SH3BP4 NBPF26 EOGT SGPL1 NPIPB13 BTG2 TSHZ1 INPP1 NUP210 IST1 TSC22D1 NAP1L5 PTBP2 DENND2C PAG1 SLC38A7 INTS5 NEDD9 ABCC6 PRRX1 FCGR2A AVIL PDE10A TSC22D3 NRROS TNIP1 CAMSAP2 ZNF426 PMAIP1 NES PMP22 P4HB CAVIN4 SYPL1 POPDC3 ZNF629 KCNC1 ABTB2 TECPR2 TRIM27 APOE STK11 NELFCD LGI4 PPDPFL SNN FLNB TGFB3 SLCO5A1 SLC35B4 ALPK3 SUMF2 SIPA1L3 SOCS7 CHMP1B MSN SPEG FAM124B SOX4 KCTD15 STIMATE NR4A3 TMEM131L TBC1D17 ZNF875 IRF2BP2 CLTC ZKSCAN4 SPSB2 PCIF1 CLIC4 MXD4 ATF7 PTGIR GINS3 KLF4 TPCN1 ETS2 CORO1C LYSMD3 NINL NIBAN2 SVEP1 KIAA1755 SLC66A1 PPM1F STOX2 GLCCI1 MAML3 TMEM204 UBR7 ILRUN TNRC18 DLG5 CALCOCO1 NFATC3 RIMKLB BLTP1 ABHD2 XPO1 FAM110B TM2D2 NFIB LATS2 PMEPA1 APBA1 UBR5 TP53INP2 PTGES3 GTF2H5 ZCCHC24 AFF4 SPRED1 ANKRD23 KLHL9 DNAJB2 USP51 LRRC66 TKT ZNF74 CHST3 FOXN2 GRK5 ANKFY1 PPP2R5E MANEAL AMOTL2 SLC3A2 ATOH8 PGBD4 PDE4D TMC6 ZIC1 RPL14 PRKAG2 ZC3H6 HDAC9 VOPP1 BICD2 CENPV CCDC68 ZMIZ1 HS6ST1 CYP4F12 ZNF395 PPARGC1B TLE1 PHF1 PRRG1 RHOD MAPK1IP1L ESYT3 MECOM IL17D SIK3 TUSC3 NOTCH2 NPIPB12 PPP1R3B UQCC2 MID1IP1 PITX3 BCAS2 PPTC7 NSMF SEPHS2 PRAG1 IGBP1 PKN1 MIEF1 MGME1 NKX3-1 PTPN14 USP36 MAFF ST3GAL1 PPARGC1A PGAM4 FOXO1 DYRK1A PHYKPL TNFSF10 MARS2 KLHL29 MPZL2 FILIP1L KANSL1 TFEB TANGO2 TESK2 DORIP1 SCN3B CERS5 CCDC18 ST6GALNAC3 FKBP5 TSPYL4 RBM39 HYCC2 SLC25A5 DNAJC3 CLCN5 ZNF217 CDKN1A LRIG1 TRMT5 SPRY4 ZNF697 FAM117B MKLN1 MYO5A MED14 COA7 BMP5 SMURF1 ZNF766 CDK11B PRR12 SLC38A4 ITGA9 GPSM1 C1orf198 SYNPO DVL1 ARHGEF37 DTNBP1 FAM110A H6PD NAGLU FAM227B TP63 MAD2L1BP VGLL2 RHOBTB1 PCSK7 TMEM120A TSC22D2 APLN LETM1 DTX4 DYRK2 SLC48A1 SMAD3 YWHAQ TMCC2 ZNF225 MYO7B CBX7 WSCD1 KCNA7 DHX32 RRAGC FGFRL1 CA4 ZMAT3 CYP26B1 ANGPTL4 DDIT3 RBM12 HDAC11 CDYL2 NFS1 POGLUT1 SMTNL1 CPEB3 ANGPT2 DDX59 JUN PIGW GATA2 SLC6A6 FNBP4 TCF15 ARHGAP28 PITX2 MCL1 CTH VAMP1 LCAT LRRC20 RAC1 BCL2 LPAR6 DCTN5 RHOBTB2 ARHGEF6 TMEM140 RNMT ANKRD27 NBPF9 CA14 RBM20 LINGO4 ACP2 TNS2 TRPM7 SREBF1 FBXO10 PKD1L1 ZNF700 TEK CLSTN1 CASTOR2 WDR37 NFKBIA SYT11 KLHDC1 SLC35E2B ARHGAP26 TBC1D22B CPXM1 ASAP1 DAAM2 CRK ATP1B2 MGA FNDC3B TTYH3 SGCG FZD7 ABCA1 PRKCE TAMALIN CHMP3 TTLL4 ZNF354A COL4A1 CDCA3 VPS18 CACNG1 ADORA1 ZFP36 ENTREP1 TAF3 MYCN PTGDR2 KLF7 MIA2 IER5 NR1D1 PTPRG CEBPD ENOX2 DAB2 ATG4D SLC39A7 HLF KCNJ2 CDR2L CUEDC1 GM2A ADAMTS4 CARM1 CIAPIN1 GIMAP6 CRY1 CIC PPP1R16B SPTSSA ZNF440 TMEM94 PRKCSH SEC61A1 MKRN1 CCDC127 ARF4 SELENOI SERPINB8 COL4A2 RPL13 TLR4 ASB15 RALGDS FBXO48 DCAF8 NR1D2 EIF3F GABARAPL1 NMRK1 NOTCH2NLC EIF4B INTS11 ZNF432 MPP7 NPAT LRRC52 KDR ZDHHC20 DOK7 EIF3L SOS1 TRIM38 SLC38A1 GPR176 VASH1 ZNF317 BRD3 PINX1 TMEM138 DEK PLEKHG2 ZNF207 FDFT1 UAP1L1 CAV3 ANXA3 CTAGE1 MEOX1 PREPL MOCS1 CCNI PHC2 POR ZNF552 CHST15 TEF ACTN4 FIGN ARFGAP2 URGCP ANO8 RAB3D SLC6A1 GMPPB RAD9A ADGRG1 DBP VGLL4 CERS6 BRAF EEF2 RNF126 PDE7A LBX1 CENPB SMPDL3A SAC3D1 VEGFA NPIPB11 ARHGAP29 DPEP2 IRX3 PKN3 PERM1 PPP2R1B DIPK1A RECQL4 BCL7A WFS1 NDRG3 ZNF320 UBE2G1 WLS MTPAP AAK1 ZNF551 SPOCK2 UBE2D1 TANC1 CRACDL PAIP2B SPARC JRK ST6GAL1 HOXC8 GGNBP2 MLLT6 IGSF9B ADARB1 TNFRSF8 MYH9 MAP3K14 ZNF256 SEMA3G ZNF76 ZNF853 CYTH4 KLHL31 MED12 SLC38A2 PGPEP1 MAP3K9 ESYT1 C2CD4C ATP1B3 PRICKLE2 MRTFB LARP4 NFIA ITPR3 HMGA1 DIP2B REEP2 RUNX1 CDCA7L KCNQ4 BCL10 TMEM109 RYK ANGPTL2 NPIPB2 TRIM25 STX7 MVB12B YWHAZ DBNL PRDM10 ACVR2B FOXJ2 LAMP1 ZNF662 USP31 NEDD4L PKP1 SH2D3C ZBTB43 PALD1 YTHDC1 CD58 SATB1 CENPU NKRF MUC20 RPUSD1 LAMB3 PDZRN3 NUFIP2 TCEA1 EMC3 SUFU EPN1 NBPF10 BOLL POLR2A MAEA STAB1 CDK12 ERFE LZTS1 FLVCR1 ELP2 KLF3 ZDBF2 NPIPB5 VDR TRAM2 MAF TMEM131 ZNF618 RTN4RL1 IGF1R P2RY6 FGD5 NPHP1 HSD11B2 SYNM BCL6 DUSP7 ADCY6 OPA3 ZMYND8 CEP170 DES HK2 PER1 S100A11 THBS4 SEPTIN1 HMGXB3 SAT1 MFHAS1 KLF11 FCN3 NMD3 NRP1 FOXO4 GADD45G PELI3 SCARB1 KIF21A PTTG1IP PYGO1 MYOF PDE4A SLC25A13 ABCG1 RRS1 PODXL PPP2CA BAIAP3 NBPF8 FAM20A HPN USP6 CYP2E1 ENPP1 SCLT1 KIAA1217 ACSL3 CX3CR1 CTXN3 PCNT RFNG PHF3 LSM14A PIM1 HOGA1 NFATC2 RHOC NANP NBPF20 SGCA IMPDH2 SIK2 QSOX1 IP6K3 FAM78A ASAH1 SSPN ARHGAP21 YPEL3 ADAP2 MTSS2 SH2B3 IGFBP2 ZHX2 EIF4H FEM1A PLAGL2 ZSWIM6 FKBP8 CCDC62 FTO DCLK3 ITGB6 TINAGL1 RAB7B CYP2U1 RASA3 RUNDC1 PNPLA7 HJV MYBPC1 CD300LG IKZF2 POLR1A UBALD2 GNAL NBPF14 ESR1 KLF2 SLC16A9 PIK3IP1 BAHCC1 REV1 LMOD1 SREK1 GRB14 CRIM1 PSD3 ZNF18 TIMM8A GNAZ SEMA6C FRRS1 QSOX2 REXO4 ZNF44 VWA1 CYFIP1 PLS3 PGAM1 THRB SETDB2 SCRIB ITSN2 IDI1 ESRRB PTPRR ARK2C IRS1 ZNF304 OSBPL6 SLC9B2 GPT2 VSIG10
Column: 41598_2021_3393_MOESM2_ESM.xlsx-DE_genes-CON_B2
Caption: ‘single-bout’ study9, 234 (93%) were identified in the current work and 97 of these (4**1**)  Supplementary Information 2

Genes (847): RASA3 PRKCE TIMM8A PA2G4 CCDC127 MPP7 KIF21A GMPPB KLHL9 CCDC62 ADAP2 RUNX1 TMC6 VPS18 THRA ACTN4 DTX4 SSBP3 C8G RFNG ARK2C BCL6 DAB2 MAEA UBALD2 RAC1 GTF2H5 CTXN3 MYBPC1 SIKE1 FILIP1L ZNF317 HMGXB3 RGMB JRK LRRC3B STIMATE ZSWIM6 MID1IP1 SYNM ARHGAP28 TMEM94 UBE2G1 SGCA ARHGAP21 ZNF76 ESYT1 HS6ST1 TESK2 ANKMY2 ACP2 MYCN QSOX2 ORAI2 RBM14 DDX59 ZNF426 POPDC3 RHOBTB2 CX3CR1 NAGLU ZHX2 CEBPD SPRED1 CIAPIN1 PMAIP1 MXRA5 PRKCSH MARS2 MLPH NPIPB5 DUSP7 PDE4D MAML3 ARHGEF37 VAMP1 FEM1A ENG RAB3D HMGA1 LZTS1 INTS5 MAP2K7 MAPRE1 CHMP3 GNAZ RPLP1 HOXC8 SPOCK2 ARHGAP26 TRIM25 KLHL29 FAM20A PTTG1IP ZNF551 ZNF354A SMPDL3A STX7 RPL15 ABCA1 DDRGK1 CDR2L CAV3 TBC1D8 ZMYND8 MSN HOGA1 DHX32 IGBP1 NFIB GAB1 TSC22D3 SLC9B2 GABARAPL1 FAM13C ADAMTS4 MAP3K14 DOK7 MYO7B SLC39A7 PLAGL2 TAMALIN NPIPB2 SPARC PTPRR GADD45A TLE1 RRBP1 SLC36A1 PALMD TTLL4 ZMAT3 TMEM33 SIPA1L3 NUFIP2 PRRX1 TMEM204 KLF7 TMEM131L HLF WFS1 EIF3F C1orf198 NPIPB12 SDCCAG8 SAT1 MAP3K9 GATA2 DHRS3 KDR SUMF2 PMEPA1 FCGR2A ST6GALNAC3 NEDD4 INPP1 ST3GAL1 P2RY6 TNS2 NMD3 BAIAP3 NMRK1 PTGIR CLSTN1 PKD1L1 ZNF395 AMOTL2 NBPF9 SEMA6C XPO1 DIDO1 IDI1 MFHAS1 ADGRG1 THRB SLC22A5 DEK FNDC3B SREK1 PTPRS ZC3H12A LRIG3 OSBPL6 ZDBF2 UAP1L1 FNBP4 RPL14 ZNF320 SLC16A9 ZNF527 SLC45A3 DCAF8 LGALSL SOX4 NES PRODH VASN ANO8 ADCY6 TM2D2 CUEDC1 COL4A2 TSC22D1 ANGPTL2 SEC61A1 MPP3 ZNF629 LMOD1 CHMP1B FLVCR1 PREPL RRAGC ANGPTL4 NBPF8 TP53INP2 NEO1 PTGDR2 PPP2CA TMEM101 PPP1R3C SOS1 ITGA9 ENTREP1 BMP5 MGA ZSWIM5 C2CD4C RNF126 RASSF5 BLTP1 VASH1 MAPK1IP1L PNPLA7 CPT1B MIEF2 HK2 QSOX1 KCNC1 MPZL2 FLNB PPP1R16B DDIT3 AFF4 CLDN12 PCNT RAB7B TMEM47 PAIP2B PITX3 ESYT3 CD300LG ITSN2 CCDC18 ELP2 TNIP1 ENPP1 PRDM10 MAF DDX23 CSF3 PGAM4 ZBTB43 ILRUN ANKRD27 LRRC52 ACVR2B TEF TMEM50B SYPL1 CBX7 EEF2 MLLT6 BOLL PHF3 ST6GAL1 RNMT YTHDC1 BHLHE41 ZCCHC24 TP63 DCLK3 PPP2R5E SPMIP1 PCSK7 ABRA SELENOI SEC24A EOGT GTF2IRD2B MCL1 PRAG1 CLCN5 SATB1 USP51 INMT USP31 NKX3-1 SLC31A1 TRIM38 MAD2L1BP VDR KCNIP2 ANGPT2 ANKRD23 CTDSP2 EIF3L CIART CERS6 URGCP FLCN CYTH4 KIAA1217 HDAC9 RTTN FAM110B AR MED12 GNAL ALPK3 CEP170 PAG1 TLR4 TINAGL1 NOTCH2NLC DNAJC3 HSD11B2 TRIP10 RTN4RL1 CHST3 TMEM109 OPA3 FAM78A TFEB FOXN2 VSIG10 REEP2 DUSP26 PDE10A CKMT2 SH2B2 SUFU CHRNA10 ABHD2 AKIRIN1 ERFE PPTC7 CCDC68 MIB2 NIBAN2 ZNF256 PGAM1 ASAP1 NFKBIA CYP2U1 KCNQ4 SPSB2 FCN3 SESN3 SCARB1 ZMIZ1 SLC66A1 ZFHX4 SOBP TMEM120A MIEF1 NEDD4L HDAC4 CCDC110 CYP2E1 RYK PKN1 ZC3H6 KLF3 CRACDL VGLL4 NUP210 ADGRA3 DORIP1 PPP3CB PIM1 GGNBP2 ASAH1 ATG4D CD14 PTPN14 IRS1 GPSM1 RHOD DYRK1A RUNDC1 ZNF684 ATOH8 NELFCD DIXDC1 DPEP2 GRIN2C ZNF304 COA7 GIMAP6 VOPP1 KIAA1755 MKRN2 CRK PCSK5 PELI3 PER1 ACSL3 ZNF853 ZNF662 BRAF MVB12B BAHCC1 APLN HYPK IGF1R PIK3IP1 FGFRL1 CAVIN4 SLC6A1 DIPK1A PALD1 LAMB3 PODXL POGLUT1 IP6K3 KLF2 AXIN2 CA4 BICD2 ABTB2 LRRC66 NBPF14 GM2A DBP IMPDH2 PHF1 THBS4 S100A11 LAMP1 PLS3 USP36 GP1BA MIA2 NR1D1 FAM110A TNFRSF8 MYOF CA14 PHYKPL PTGES3 TRIM27 ZNF697 CDK12 ZNF44 LRIG1 FBXO48 PERM1 PGBD4 CFAP68 TSHZ1 REXO4 LRRC20 RBM12 ABCC6 BICRA RECQL4 LPAR6 CYREN ESRRG PHC2 AGO2 BCAS2 FKBP8 PDZRN3 DTNBP1 MUC20 CERS5 PDE7A H6PD FRRS1 TMEM140 FZD7 POR PYGO1 CTH ZNF18 CAPN15 SLC43A1 CARNS1 PDE4A SLC3A2 CDH24 ZNF700 KCNJ2 RHOBTB1 ZNF207 FGD5 IER5 SCN3B SERPINB8 LINGO4 UBE2D1 GPR176 ZDHHC20 TRPM7 ZNF618 HJV MXD4 SLC35E2B RIMKLB FAM117B MLLT1 CENPV LCMT2 FIGN CYFIP1 NSMF CRIM1 FAM227B PGPEP1 TNRC18 ITPR3 SEPTIN1 PADI2 NRP1 FKBP5 ANO2 SGPL1 PRR12 ASB15 FDFT1 DHDDS ABCA5 ZNF217 YWHAZ SLC38A2 LONRF3 CHSY3 IRF2BP2 SPEG NR4A3 CYP26B1 NANP DAAM2 SEMA3G IRX3 SYK MYH9 ETS2 GTF2IRD2 NMRK2 SYNPO POLR1A PRKAG2 TBC1D17 TNFSF10 INTS11 CDCA7L TANC1 TMEM138 CECR2 DENND2C AAK1 ART1 CEBPB STAB1 SLC25A13 KEAP1 PER3 VWA1 ZNF766 SETDB2 LSM14A LGI4 LYSMD3 ZIC1 KLHDC1 P4HB PPL CD58 TBC1D22B MGME1 PPP2R1B TNFRSF1B NFS1 TPCN1 SH2B3 SYT11 GINS3 TBCD CHPF2 PIGW RBM38 BCL2 KLF11 MECOM SMURF1 MOCS1 TEK SEPHS2 ZNF74 WDR81 MED14 ATP1B2 TCEA1 SPTSSA NPIPB4 SH3BP4 SLC38A7 SIK2 RBM20 CORO1C NPIPB3 GPT2 IGSF9B UBR7 INTS7 SAC3D1 EPN1 AVIL NINL MKRN1 PMP22 MTPAP DYRK2 TNK2 CENPU NAP1L5 VEGFA RPL13 ATP1B3 TRAM2 LARP4 NFIA EIF4B RALGDS MYO5A CPEB3 ANXA3 ABCG1 TTYH3 TRIM35 NEDD9 MANEAL IGFBP2 PPP1R3B NFATC2 PITX2 ARHGAP29 NR1D2 UQCC2 LEO1 GLCCI1 PTBP2 EMC3 ADAM15 PINX1 STOX2 SLC25A5 TSPYL4 GAB3 TUSC3 CDCA3 MEOX1 NSUN4 NBPF20 G0S2 FBXO10 RAD9A SREBF1 CTAGE1 KANSL1 SLCO5A1 IKZF2 YWHAQ PCIF1 PLEKHG2 SCRIB ZNF540 MLEC PPARGC1A MTSS2 OSBPL11 KLHL33 PSD3 SNN ITPRIP FCGR2C KLHL31 PPM1F IL17D COL4A1 RBM39 NBPF10 SH2D3C MRTFB GADD45G SLC38A4 GATD1 NPIPB11 NBPF26 GRK5 CARM1 CACNG1 PTPRG SLC35B4 CIC PKP1 LATS2 ITGB6 GFOD1 ANKFY1 APBA1 REV1 KY BCL10 YPEL3 CASTOR2 GRB14 WDR37 SLC48A1 TARBP1 STK11 DVL1 RNF114 SMTNL1 TAF3 ARHGEF6 CHST2 CAMK2G NPIPB13 NKRF APMAP ADORA1 POLR1D WLS ZNF875 WSCD1 ZNF440 KCTD15 IST1 TECPR2 PKN3 TRMT5 ZNF552 HYCC2 FAM124B LETM1 FJX1 ENAM CYP4F12 NUAK2 SSPN ST13 SIK3 TCF15 CDYL2 ESRRB TACC3 DLG5 SLC12A2 SVEP1 TPM4 SGCG ENOX2 ADARB1 SMAD3 NRROS KLF4 DIP2B SYNJ2 BRD3 DCTN5 TKT SLC38A1 CRY1 DBNL HPN ZFP36 NOTCH2 ZNF432 ZNF225 RRS1 ESR1 NPAT SCLT1 CLTC ATF7 LCAT POLR2A TMEM131 ZKSCAN4 NDRG3 CLN8 CCNI KCNA7 APOE SLC6A6 FOXJ2 HDAC11 LBX1 TGFB3 NFATC3 SOCS7 VGLL2 CALCOCO1 PDE8A UBR5 PRICKLE2 SPRY4 FOXO4 PRRG1 MAFF CAMSAP2 CHST15 NOP53 DNAJB2 TMCC2 RHOC TSC22D2 CENPB MKLN1 FOXO1 STC2 BTG2 CDKN1A EBF2 PPDPFL SMG1 CEP68 CPXM1 BCL7A PLCL2 ARFGAP2 CDK11B FTO ARF4 NPHP1 JUN CCDC80 EIF4H TANGO2 PPARGC1B USP6 DES RPUSD1 CLIC4
Column: 41598_2021_3393_MOESM2_ESM.xlsx-DE_genes-Unnamed_16
Caption: ‘single-bout’ study9, 234 (93%) were identified in the current work and 97 of these (4**1**)  Supplementary Information 2

Genes (1433): TRIM7 TNFAIP2 STAM NPIPB13 PYCR1 VGLL2 MPHOSPH8 KDM2B CYSTM1 PFN2 WDCP CHP1 ANXA3 SCARB1 DDX5 KRAS RPAP2 ZNF174 PTPN1 ZNF423 DCLK3 HOGA1 ATXN2L RAB21 ZNF91 NFAT5 PJA2 RNF207 FAM174B RABGGTB EIF4G2 PIGZ NR2F2 TRIM38 SUFU CTDSP2 SH2B1 PAICS SMC3 IMPDH1 ARHGAP29 FLRT2 LRRC37A TEX2 PPP2R1B SPATS2 PRUNE2 DTX3 ZNF22 NRBF2 ZNF148 ACVR2A RCAN1 WIPF3 TEK ANKRD54 FAM110B CPXM1 CZIB FOXD3 SLC1A3 PIDD1 FNIP2 FBXO34 LSP1 RGPD3 SLC4A7 IFT140 SMC5 ST3GAL6 SYNGR1 PAAF1 PPRC1 DDIT4L HDAC5 THRA ADGRE5 TUBGCP6 NDEL1 KMT5A NPIPB6 MYOT NFATC3 HOXA3 UBAC1 POMT1 HEY1 ENAH SPATA25 PKIG HSPB7 GPRC5C SLCO5A1 KCNJ2 ANKRD1 ERFE GAPVD1 AGFG1 PNRC2 SLC38A3 PPAT TARBP1 SERPINB1 SORBS1 MDN1 SLC2A11 CPED1 SLC38A6 FMNL3 GLCCI1 DDIT4 WEE1 PEA15 STRIP2 MYOG SH3RF1 SLC36A1 UCK2 VCPIP1 ATF3 CRISPLD2 SAT1 MKLN1 RNF146 ARFGAP2 MAFB PILRA SEPTIN1 ERO1B H4C14 EMP1 CXXC5 G3BP2 PKDCC IGFBP2 WDR26 TNFSF10 CLK3 LATS1 C9orf85 MAP3K14 TIMM8A RIOX1 LMTK2 RGMB CYP2E1 NPIPA9 BZW1 PIK3R1 LRCH3 CDC42 NFIB EGLN1 NOP2 ARK2C ZNF429 SLC7A8 RSU1 NR4A3 RANBP2 DBP FZD10 ZNF317 PLPP1 SON VAMP2 CCDC127 SAMD13 NEDD9 AP1S2 RBM12 NES ZNF579 SMAD6 SLC29A1 ZMYM3 LARP4 NUDT4 HSPH1 CD151 XYLT2 NEDD4 STAT3 GBX1 DIP2A UBA2 SIPA1 DGKD PRRX1 MAPK1IP1L VDR VASN TMEM60 SPTAN1 FRMD8 RNF34 USP28 ARHGEF37 CRY1 MYC TUBB8B BCL7A CHD9 SIX1 SEC31B TBC1D22B H6PD ZNF395 SGMS2 GDPD1 KAT2A YJEFN3 GCNT4 PDLIM4 GTF2H5 RSRC2 CYLD RGPD4 PLK3 DDX39A KIAA0232 FAM20C AGAP4 PDE4A ENG AZIN1 DNHD1 VPS9D1 GALNT16 ADCY7 TXLNG CLCF1 TBC1D3I TDP1 PICALM USP54 ADAMTS1 SNX21 MRTFB FGF9 ZMAT5 MIB2 FMO2 ZNF74 ELF2 IAH1 CAD MDGA1 GADD45B VPS26C NKAPL CD164 C3orf18 ST7 SYNE1 CREB5 TFIP11 TAF4B TP63 ZNF408 SP110 DYNLT1 RRAS2 FGFR1 TBC1D3K PNPLA8 RBMS1 RASL12 BICD1 PITX2 HAPLN3 BAHCC1 ZNF507 CYB5R5 ARL6IP5 NEXN PKN3 MIEF2 NOL3 HIRIP3 CALU RBM38 DIP2B TBC1D3C QSOX2 LOC128125822 MAP3K4 KCTD6 CX3CR1 IGSF9B EBF2 GK UBTF SIKE1 KDM5C KDM6B ALDH1A3 CCDC32 PRKAG2 TMEM164 PDZRN3 KLHL41 PTEN UGGT1 MTRES1 CCDC141 CASP8AP2 ASB16 ACOT13 AXL TLR4 CIC CAPN2 MED7 EPC2 RGS14 CHST15 NPIPB8 RAPGEF2 CFL2 KCNA7 NPIPA5 CCN2 TNC KPNA2 ARID5A SOS1 ITPRIP MYO1B ZBTB40 LIMS3 DCTN5 BCO2 XPR1 PDE4D RBM14 MBD6 NAT9 PPM1F B3GLCT GAS7 CERS1 COLQ NCEH1 TMEM150A GREM1 DCAF10 TEX264 TBC1D3B CEP170 CARM1 YES1 DCUN1D1 TAL2 RILPL1 SEC61A1 BRF1 MBIP CLCN5 TAS2R4 ZNF251 TRIM14 SMYD4 GLRX2 KCNIP2 SUSD6 ZMIZ1 GCFC2 B4GALT1 FBXO32 AMER1 VAV2 EN1 PPM1D CCNJ LBP CTIF CPD FBXO46 OGT RGPD2 DIPK1A CNOT9 ANKZF1 ZDHHC8 CTCF ZNF346 PTPRS TOB2 DOK7 ENPP1 TUBGCP3 SLC1A7 LYPLAL1 SCARF1 GAB1 TTC32 PDE7A ORAI2 HSD11B2 ADD2 LIMS1 USP40 H2BC6 ZSWIM6 ZNF106 CNNM2 SENP8 RGPD1 SMURF1 IFT27 AOPEP PRR33 PLEKHM1 ZNF862 RUNX3 SF3A1 ZIC1 CHD1L RAB27A DUSP10 BIN3 HSF4 KLF9 ARHGAP17 MAU2 CLOCK PDK4 BRD1 FAM177A1 SNN RSF1 MFGE8 PEG10 LRRC14B KCNA5 ACTC1 PBX1 IL18 LRFN4 NINL TRAFD1 TWNK PUS7L CDPF1 ABCB4 RNMT TAF3 NPIPA2 KLF14 FBXL22 GPSM2 NPIPB2 RELL1 L3MBTL1 SSH1 HOXC10 PLAU FASTKD3 FGF6 ARHGEF12 FLNB TSHZ1 MAX UBR5 SEC22B KBTBD8 HEYL SRSF6 MYLIP SRGAP3 ZCCHC2 TUBB6 TENT5C CTNNB1 KANTR NAA40 FBXW7 SMAD1 CTDSP1 CLTC PHACTR1 ZNF532 NUMA1 RBM33 PTPRE BICC1 RNF38 CCSER2 DNAJA1 PDGFRB PRR12 AAK1 H2BC21 PTMA KAT8 PPIL4 MEDAG NPIPB11 FKRP HMGXB4 STON2 ITGA5 SMIM14 ITIH2 ARPP19 ABCA5 HHATL GJA1 RRS1 ZNF79 HK2 NUAK2 CSRNP2 ZC3H12A MIS12 SIK2 BHLHE40 PTGIR ZNF35 AMIGO1 KPNA1 TJP1 NPIPB12 RMI1 INTS6 TIAM2 SLC36A4 ARMCX3 FADS2 TFEB RNFT1 DTNBP1 USP21 MYL6B NPAS2 ABHD3 TRIM65 ALPK3 SPRY4 USF3 PVR GABARAPL1 STX3 LDB1 STYXL2 MED13 H4C15 CYP27A1 KDM5B CRYBG3 MEAF6 PIK3IP1 GMPS SLC9A2 BMP2 PRAG1 AHSA1 CCN1 ZNF746 SHISA2 TBC1D3H SIK3 ZNF207 THNSL2 RRN3 BHLHE41 SPOCK2 OSGEP USP47 TBC1D3G LAMB1 GASK1B CEBPB ADGRE2 PTGDS CORO1C LAMB3 CRTC2 AGTRAP ACIN1 FAM78A UBR7 IQGAP1 IMPA1 SLC15A4 ANGPTL2 C19orf44 ITPR3 ABCC10 GTPBP1 CDKN1A CCDC17 EBF3 ZBTB10 SRSF1 PAG1 LIMS4 SIM1 TMEM38B DIAPH1 GDAP1 ATF6 TPPP PSME4 NCS1 PPM1G ECD LNP1 PHLDA3 NCF2 ESRRG TENT5B ZBED5 LSMEM2 NUP188 NDRG3 IFI6 SDCBP C5orf24 RNF144B FLYWCH1 RPRD1B PER3 KLF11 CRIM1 ATP9A GAREM1 GID4 RGPD6 KIAA1191 RAPGEFL1 CDC37L1 SACM1L CUEDC1 STAMBPL1 BTNL9 RICTOR SYNPO2L PER1 SGPL1 RRBP1 HDGFL3 DYNLT3 MASP2 ABHD2 MSN PPP2CB VAV3 ZNF12 SIK1 TSC22D3 FCN3 ARID4A RGPD5 ERO1A PIM1 DTX2 DUSP8 CRK SHC3 CYB5R3 CMTR2 SLK VWA7 ICAM1 N4BP2L2 ATXN1L SLC35E2B BRAF CHST3 TMCC2 TBC1D3 FAM20A HDIP1 WNT4 GADD45G HIF3A PTGFRN SLC43A1 TRO SPEN SNX14 DYRK1A ZNF614 FRAT1 ATP8B1 LOC102724428 CDK12 FGD6 GOLPH3L SLTM SNPH ZNRF1 EAF1 CPEB4 TP53INP2 FAM219A ORC5 FZD3 TBC1D15 USP2 ACYP1 FAM131B RBM39 FZD7 PDP1 SYNPO2 PROX1 PI4KB MAFA SLC45A3 ITIH4 PDE10A PTPDC1 RHOBTB1 HOXA11 SRSF10 F2R TSEN2 FLNC FGD5 CYRIA TNRC6B RBBP9 AMPD3 THBS4 TRMO FAXDC2 FSD1L MTSS1 ING2 FAM53B TTC3 KLHDC1 PLEKHM3 ARHGAP1 CDCA7L MFAP3L TRA2B ITGB6 FASTKD2 KIAA1755 CECR2 TRMT2A HSP90AB1 DMWD FBXO48 LMCD1 HYLS1 PPM1L RNF103 YWHAQ SPAG9 TBC1D3L CBFB CYP2J2 GAR1 PPP1R37 CSF3 YWHAZ QKI P4HA1 RIMKLB RGS2 EIF1AX RUNX1 PTPN14 CTR9 ATP1B2 INSIG2 GPSM1 P2RY6 ZDHHC17 STIM1 ZC3H6 ZFY SCX RHEB SUMF2 XIRP2 ASB2 PSMD11 ERG28 RLF DUSP7 NRIP2 TAB1 FIGN TOP1 IL31RA MVB12B TBX3 MTMR3 LAPTM4B DNAJB5 TNFRSF12A PALD1 ERRFI1 TMEM94 SLMAP NKX3-1 PLK2 FJX1 NPIPB5 GCLM RAB15 RCOR3 RERGL LMOD2 FAM13C MAP3K5 EHMT2 VWA1 AFF1 SDC4 SH3YL1 EEF2K TTPAL SVEP1 PEX13 ZNF232 MAST4 ABHD5 LILRB4 FLVCR2 HPN MEIS1 HSPA1B FBXO3 STK17B LEMD3 PTGER4 SURF6 HCN3 CCDC112 MEST ACSF2 DUSP11 SLC22A5 SLC38A4 ZNF445 ARMCX6 ZBTB49 ACSL3 LRRC66 SLC66A1 CDK11A C8G JADE1 SPTSSA ABI1 HOXA9 INTS11 KLF10 SAMD4A HBEGF PHF21A DLG5 TSC22D2 BMP8A NGFR LRRC2 ST6GAL1 BLOC1S6 TMEM131L SDC2 DSEL INHBE PCDH9 PPP2R5A PPM1B ZBTB21 ZNF292 JUND PMS1 PPOX DCAF15 WDR1 FN3K RIF1 ZBTB38 RND3 KLHL40 STEAP3 GPANK1 ADAMTSL5 SLC6A6 ANO8 PI15 HOXA13 NR3C2 FILIP1 RRP12 AGAP2 CTXN3 THOC6 ABCC6 NATD1 SOCS6 SLC27A1 HM13 BMPR2 GPATCH8 UBALD2 ZMYND8 ASAP1 LOC102723996 SLC46A3 UBE2QL1 ABCB1 ZNF367 MIA2 CTH NPIPB9 CUL4B COX15 FUCA1 TMEM205 SYT7 FNBP1 FAF2 SELENOI CD248 HAS3 BACH2 POPDC2 H2BC5 RXRA MAPRE2 WSB2 PTGR3 ITSN2 TRPM7 FNBP4 POLH BMP5 NPIPB4 NIBAN2 ZNF274 PITX3 DUSP14 H4C8 MTRF1 ZBTB37 SH3BP2 GPR153 IL3RA SRSF8 OGFOD1 FAM117B SESN2 RTN4RL1 TGFBR1 NAP1L5 CAMSAP2 SSBP3 ANKRD11 MACO1 LONRF3 WHAMM USP42 NUDT4B NUP37 KDM4A ZNF281 NIFK SNX9 OSER1 S100A6 CLDN12 CTPS2 CEL KIAA1671 MCF2L2 EXD2 XIRP1 ZNF692 TEF CSRP3 LRRC4 AGO1 ABRA KLHL34 THRB P2RX5 MEOX1 KSR1 ATF1 HSPB8 KIF21A ETV6 PREPL KCNQ4 SLC12A2 SIRT4 SLC18B1 IRF2 ARX MAP4K3 SLC35E4 MIDEAS CCDC121 NFIL3 PI4K2A ZNF697 SPAG17 UBQLN1 TUBB8 C11orf96 KY DTX4 KCP ARF4 AEN ENPEP MAFF ABHD6 CIART CCDC136 NAA25 RNF121 AGAP9 JAG2 GPAT3 NHLRC2 CLEC2B CSF1 C1orf162 NUP153 C1orf174 THAP11 LRIG2 DISC1 DDI2 HSPA1A PLCL2 MYL12B HSPA5 RAB30 ACVR2B PHKG1 PPP4R2 MGME1 HDGFL2 DDX3Y SLC38A1 SLC39A10 DORIP1 LAMC1 SEPTIN8 SMAD3 AUTS2 RNF128 NEO1 ARVCF B4GALT5 PPME1 FOXP2 ZNF514 TMEM39B ITGAV FUBP1 ZNF362 KRCC1 CA4 MRC2 CPEB2 TGFB2 GOSR1 LNX2 MAFK HOXA5 NEU1 MAGI1 TRIM32 OTUD1 MKRN2 ITGB3 DNAJB4 RNF145 JUP ELF1 PHLDA1 C11orf24 LZTS1 PAK4 SNRK AMPD2 RNF41 NFKBIA UBE2J1 FYTTD1 EIF4E2 CMTM3 STARD7 ABCD4 ANKRD37 GSDME NR1D1 OSBPL8 GRIP2 TPST1 LRRC52 ARHGEF10L KCTD21 MIF4GD GXYLT1 RREB1 AMY2B TENT4A COL4A5 GANC TRIB2 TNFRSF1B OPHN1 HSPE1 REPIN1 DUSP16 TUBB2A ZDBF2 CTNNAL1 PATZ1 MYH9 DNAJA4 IRF2BP2 ABCA7 AP1G1 KLHL33 RBM20 SLC49A4 TBL2 MAP3K1 PICK1 MLLT11 RNF115 ENTREP1 ECHDC2 TP53 PLEKHA6 RASAL2 ACOT8 RBMXL1 BAZ2B GOLIM4 MYO7B SOCS3 LOXL2 HMGXB3 FNDC3B AMD1 TFPI VPS45 LYAR PPP2CA USP31 ZNF747 PPARGC1A SHCBP1 LRRC8B IDH1 MUC20 SGCG ZBTB18 ZNF652 LPGAT1 WDR89 HIC1 SCN4A TPM4 SLC13A4 SEC24A C1orf35 GATAD2B ZNF706 CASZ1 TESK2 NUP210 TRPV3 PTPN4 PKP1 ADAMTS19 CKAP4 ETS2 PHF3 BBS5 MYL12A DHX15 CRYAB STX7 DBNL NR1D2 PLEKHF1 RETSAT P2RX6 VPS37A HNRNPU APPL1 ZNF76 SLC25A40 KLHL38 ZFAND5 CAPN5 HTT NAA15 TET1 CENPN PMP22 ATF7 C14orf180 ZNF213 AKT3 H2BC18 SEMA3C SYNE2 CHSY3 ATP11B GPIHBP1 COL4A1 BMP2K NCAPD2 ZNF77 ENDOD1 ZNF182 ZFHX4 RAI1 SORT1 CDH24 BEGAIN BMPR1A HNRNPA3 C2orf69 MLIP AMMECR1L PLEKHG2 IL1RAP FRMPD1 BBX ZNF827 KANSL1 TNFAIP3 B3GNT5 FNIP1 KIAA1217 CAMK2B BEND5 PIP5K1A WBP1L DUSP4 MARCHF5 ATXN7L2 PPP1R27 BBS2 FTL NPHP1 FMNL2 GTF2IRD1 SNX27 TBC1D3E CCL2 TBX6 BMP6 TBC1D3F EIF4A3 PCIF1 MCU AVIL IFRD1 DDR1 MRPS23 ABCC2 TLE4 MAP3K9 KLKB1 MARCHF1 DAB2 HSP90AA1 GPLD1 DVL2 UBAP2L TMEM245 LATS2 RASSF8 PHLPP2 MUC4 OTUD7B ZNF493 ZNF480 RDH13 TNFRSF10B ST6GALNAC3 CD58 MAML3 RGMA TCEANC UBXN11 SBK1 POFUT1 ENPP5 RPP14 DYRK2 SAFB2 RNF216 CHPF2 MINK1 MAP1A PIK3C2B TGIF1 SOCS7 MBLAC2 LBX1 PPDPFL ZBTB43 WASF2 CCT8 SOBP AFF4 RFESD SIX2 MYO5C KALRN WFS1 RSPO3 SPOP SLC9B2 TMEM120B EPHX2 PANK3 MAPRE1 NRAS SFPQ POLR2A RIPOR3 JAK2 MSL1 BCLAF3 KBTBD2 CEP85 TMEM266 SH2B2 OSBPL9 MRPL42 PRG4 LETM1 BRD3 MPP7 SCN3B CLCN1 CLEC2L PLIN2 BACH1 S100PBP RALGAPA1 NOTUM DIXDC1 CCNC CLIP1 ARID3B DENND2C HSPBAP1 MICALL2 ISOC1 SMG1 HOMER2 TPCN1 RHBDF1 ZNF280C G2E3 SLC29A2 RFNG BCCIP TNRC6C TUBB4B IL1R1 PLEKHA1 TRAM2 ZNF774 PRKCE TBC1D3D IRS1 CCDC107 DDX18 ZNF385B TNRC18 TSNAX PLGLB2 SDC3 SH2B3 MXRA5 RGPD8 SLC37A4 STAB1 RAN ACTN2 CD63 MBTPS1 ZBTB46 ATP2B1 NFYA ZNF618 DYNLL1 DEXI CNOT6L ZNF335 LRRC38 GRAMD2B ACOT9 DSE VASP PAQR9 ABCA9 CDK11B AGO2 TMEM131 ARMCX1 MTSS2 SELENOT AFAP1L1 CNKSR2 CHRDL2 RAB1A MTARC1 OSBPL10 GADD45A MLLT10 RUBCN KLHL9 SIN3B IGIP EIF2AK3 FEM1C ASB5 STRN
Column: 41598_2021_3393_MOESM2_ESM.xlsx-RRHO_-_ECC_B1_vs_B2-Common_unique_gene_lists
Caption: ‘single-bout’ study9, 234 (93%) were identified in the current work and 97 of these (4**1**)  Supplementary Information 2

Paper: PMC8671437 (part 2 of 6)
